Paper: PMC9552804
Source: Rummagene, which extracts columns of genes from supplementary tables. Genes are given as human symbols even where the study used another organism, and not in the table's order.

Column: mmc4.xlsx-Sheet1-Table_S9_qPCR_primers_for_detection_of_RNA_expression_in_CD19_CAR_T_cells
Caption: Table S9. qPCR primers for detection of RNA expression in CD19 CAR T cells
Genes (80): ACACA, ACER2, ACSL4, ACSS2, AKT3, ALDOA, ALDOC, ALOX12, ARHGEF5, BMI1, BNIP3L, CASP7, CBFA2T3, CBS, CDKN1A, CDKN2D, CHDH, CLCF1, CLU, COL6A5, CPS1, CPT1A, DAB2IP, DAPK1, EFNA3, EFNA4, ENO2, ESM1, FAM162A, FASN, FBP1, FGFR1, FN1, G6PC3, GAPDH, GPI, HILPDA, HK1, HK2, HSP90B1, IGFBP3, IL3, IL3RA, ITGA2, ITGA4, ITGA5, ITGA6, ITGA9, ITGB1, JAK3, LDHA, LDHB, LMNA, MAP3K8, NFKB2, NFKBIA, NFKBIB, NUAK1, PCK2, PFKL, PFKP, PGK1, PIK3CD, PIK3R6, PNMA2, PPP2R2B, PSEN2, PTN, PTPRK, RXRA, SDCBP, SLC2A3, SOCS2, SPRY2, TBX2, TFAP4, TP53, TPI1, VEGFA, VEGFB
